Paper: PMC9574489
Gene lists read by software from the paper's tables and supplementary files (Rummagene). Names were converted to human gene symbols, whatever the organism studied; row order is not kept.

Column: CTM2-12-e1074-s010.xlsx-Table_S8-Unnamed_2
Caption: TLS‐mature and TLS‐negative ESCCs (fold change > 1.5, p < .05, Figure 3F; Table **S8**)  Table S8 information  Click here for additional data file
Genes (18): CCL20, CCL4, CCL15, CXCL11, CCL26, CXCL1, CCL1, CCL19, CXCL14, CXCL13, CXCL6, CXCL8, CCL18, CXCL10, CCL2, CCL5, CCL14, CXCL9

Column: CTM2-12-e1074-s002.xlsx-Table_S9-Unnamed_2
Caption: TLSs had higher expression of proliferative markers PCNA, MKI6 and TOP2A (Figure 4A; Table **S9**)  Table S9 information  Click here for additional data file
Genes (275): C1QBP, UBE2T, IFITM1, APOC2, HELLS, SOS2, CENPF, SFXN1, FLNA, LCK, PIM1, HLA-DRB3, NDUFB4, DDIT4, PRKDC, IRF9, TLR6, COX4I1, IL16, NDUFA13, TPI1, RAD51, AICDA, TLR7, KRT14, CD79A, NDUFA2, WDR76, PEBP1, CDKN1A, HLA-F, PKM, NDUFA7, APP, C1R, CCND2, NLRC5, SFRP2, HLA-DQA1, U2AF1, PCNA, MCL1, MAP3K1, NDUFA11, CCNA2, GNG7, DSC3, E2F5, SSX1, TDO2, CCNB1, AURKB, TNFSF8, COL6A3, CD24, POU2AF1, ELMO1, DTX1, TNFRSF10B, H3-3A, TYMS, PAX5, IFITM2, LTF, IDH2, MKI67, TGFBR2, ATP5ME, NASP, MCM7, DIPK2B, LCP1, ENTPD1, PRDX5, MAP4K2, ELOB, CD27, ANP32B, CD22, GZMK, IFNAR1, ACTA2, GOT2, JUN, PLK1, ENG, TTK, CLU, B2M, POLD1, BIRC5, PHF6, SMARCB1, PECAM1, CD38, MME, AKT3, FEN1, PRKCD, CDK1, MAP2K2, COL1A1, CFB, GBP4, AKT1, CCL15, NDUFB10, UBE2C, NDUFA1, HLA-C, IFIT3, HDAC1, CCR7, CD44, SGK1, IRF8, CXCL9, ALDOA, PHGDH, SOD2, GPT, CDC20, SERINC3, MSH6, CTAG1B, TIGIT, SRSF2, SERPINH1, ATOX1, MCM2, CDKN1B, TAPBP, DUSP1, CSF2RB, NEIL1, DUSP2, THY1, TYMP, FANCA, MAGEA12, NSD2, HLA-E, RAD21, CDK6, SOCS1, FANCG, BCAT1, SH2B2, EWSR1, NT5E, IL4R, ATP5F1D, KIF2C, ILF3, MCM5, BCL6, SOD1, DTX3L, HMGA1, HLA-DOA, TGFB1, CD99, BCL2, H3C2, MTF2, MSH2, ID1, CASP8, TCL1A, RRM2, CCL4, MAP2K1, SOCS3, STAT1, COX6B1, GBP1, AXIN2, MCAM, NDUFA12, E2F1, LDHB, MCM4, STMN1, DNMT1, TNFRSF18, DTX3, XCR1, CD63, SMARCA4, MYBL2, CCR6, HLA-DQA2, PKMYT1, APOL6, CCL19, IL10RA, CASP10, IFI16, ITGB1, NDUFS8, H2AX, C1QA, JAG1, PIK3R5, CR2, AURKA, IL21R, RFC4, FN1, LRP1, CDH5, H3C8, PDGFD, THBD, EZH2, COL3A1, MAF, FOS, TFDP1, JUNB, IGF2R, CCL2, PTCRA, NDC80, CAPN2, THBS1, RASGRP2, HLA-B, LFNG, CSF3R, COL1A2, MIF, PDCD1, TOX, BRCA1, CD46, IFIH1, A2M, SMC1A, CD47, TNC, HAMP, TXN2, COX6A1, ADA, H3C10, NDUFS7, CD48, NFKBIZ, SLC25A1, LY6E, BCL2A1, HLA-DRB5, NGFR, HHEX, SERINC2, COX5B, PRC1, HLA-DQB1, PTTG1, SERPING1, RELB, ITGA4, IL3RA, WNT3, TAP1, NDUFB1, HSP90B1, MELK, WEE1, EGR1, SELL, TOP2A, H3-5, RFC3

Column: CTM2-12-e1074-s011.xlsx-Table_S5-Unnamed_1
Caption: expression of B cell marker genes, such as CD19 and MS4A1 (Figure 3B; Table **S5**)  Table S5 information  Click here for additional data file
Genes (286): HLA-DPB1, TYMS, CCR4, H3C2, HLA-DQA1, H3-3A, GIMAP4, IL10RA, TNFRSF1B, BLNK, TLR1, RASGRP1, GNAS, PRKCD, RBL2, CXCL9, CD19, LEF1, IL6R, NEIL1, CR2, DUSP4, UBA7, MAP3K1, VHL, JAML, MLLT3, SLC25A1, GZMM, CDC14A, HLA-DOA, PCNA, TFDP1, FCER2, RAD21, GPSM3, TNFRSF18, POU2F2, POLD4, SMARCB1, LAT, KLRK1, STAT6, ANP32B, TCL1B, TCF7, MDM4, TRAT1, SOS1, TOP2A, HMGA1, PNOC, RPS6, PTEN, EWSR1, CXCL13, LILRB2, GZMA, FANCL, HDAC1, HLA-DRB4, CTSH, NDUFA11, FOXP3, CD40, ICOSLG, PPP3CA, BTK, MTF2, TNFRSF13B, CD84, LAMP3, CD28, SPIB, PRDX5, TNFSF13B, BIRC5, CTSW, CD37, HLA-DMA, TNFRSF4, NSD2, CCL5, FYN, KBTBD8, CD3G, HLA-DOB, CCR7, CCL19, RASGRP2, BLK, NDUFA2, U2AF1, SIGIRR, SELPLG, MSH6, CD96, ST6GAL1, NKG7, CXXC5, RBX1, CD180, IL2RB, BATF, ATP5F1D, HLA-DMB, PIK3CG, CCL4, AKT2, MCM7, CD7, PPP2R1A, HIF1A, MX1, TIGIT, TLR10, CXCR4, CD24, TNFRSF25, SPN, GZMH, CD8A, CBL, CCL22, KLRG1, CD38, GZMK, CLU, LYN, IL4R, ZAP70, PAX5, AICDA, CD6, TYK2, RFC3, COX6B1, MAP2K2, ENTPD1, FLT3LG, VEGFB, H3C8, PLK1, RORA, PRKCA, LY9, STAT4, CYFIP2, LAG3, TLR9, SETD2, POU2AF1, GBP2, MYBL2, FCRL2, TNFRSF13C, BRD4, ARID1B, CD3D, TRAF1, COX6A1, NASP, CCR6, CD1C, ICOS, RAC2, PRDM1, TCF3, CD79A, GATA3, CD8B, LCK, CD83, CSF2RB, HHEX, ITGAM, GNG7, IFNGR2, CCR5, SMARCA4, HLA-DQB1, SERINC5, RHOA, IL7R, IL2RA, NCF4, CARD11, LY86, MIF, CCNB1, WEE1, ITGAE, GMIP, BCL2A1, LTB, IL16, CYBB, BRD2, CR1, MCM5, SH2B2, SRSF2, ELMO1, KLRB1, CD5, RPL7A, ID2, JAK1, GNLY, ARID1A, TMEM163, IL32, CD4, REL, GIMAP6, HLA-DPA1, FANCA, INPP5D, SYK, PRKDC, CD79B, TNFRSF17, LTF, FEN1, GRB2, HLA-DRA, UBE2C, LILRB1, TFEB, GADD45B, VCAM1, WDR76, CD53, TIAM1, ATP5ME, ILF3, PIK3R1, DAXX, CXCR5, DNMT1, COX5B, MAP4K2, PRF1, CXCR6, H3C10, CTLA4, CD22, PLCG2, MS4A1, EOMES, TXN2, ITK, PHF6, CD2, TCL1A, ACSF3, NCOR2, TP53, RRM2, MAF, CD81, H2AX, TLR6, PRKCB, CD74, NDUFS7, IRF8, PVRIG, IL18R1, MCM4, SH2D1A, CD3E, NDUFA13, STMN1, LCP1, MKI67, AURKB, CDC20, NDUFA7, TXK, BCOR, CD247, BCL6, HLA-DRB3, DTX1, SLAMF7

Column: CTM2-12-e1074-s007.xlsx-Table_S11-Unnamed_2
Caption: 1B,D and 3C. Increased expression of MHC I and II molecules (Figure 5A; Table **S11**)  Table S11 information  Click here for additional data file
Genes (279): TICAM1, STAT3, HLA-F, CMTM6, MAPK1, ATP2A2, CTNNB1, CD7, HLA-DRB4, OAS2, DIPK2B, CREBBP, CD99, PKM, CSF3R, ROBO4, SOS1, UBC, HLA-DRB5, PDGFD, ID1, KLRK1, DAXX, NRAS, ASCL1, IFNGR1, MX1, TPR, SHC2, ITGB1, RBL2, TFE3, MAGEA4, GPX1, IFI6, APOC3, TNN, COL3A1, COL1A1, STAT2, EGR1, DDIT4, CCNO, TNC, BLK, CDKN1A, BMP2, H3-5, A2M, CD22, FSTL3, IRF7, XCR1, HLA-DMA, TANK, LAMB3, INPP5D, RASA4, HLA-DRA, JUNB, MMP9, PTEN, CAMP, EP300, ADM, SRP54, IGF2R, CD63, PLAU, STAG2, ST6GAL1, CXCL1, TAPBP, GZMK, PLCG2, CD44, THY1, PAX8, B2M, LEFTY2, RANBP2, PRG2, APP, SOCS3, THBS1, E2F1, STAT5B, HLA-DQA2, CD48, CTSS, PRDM1, WT1, ROCK1, IL16, CD47, BST2, GBP4, CD96, BLNK, REL, FN1, CT45A1, RHOA, IL2RB, NR3C1, COL2A1, RAD51, GPSM3, CCL14, IL34, RET, WNT3, GNAS, NCF4, HLA-DQB1, PSMB7, GZMA, CREB5, HLA-DQA1, LTK, CCL15, CD79B, CDKN1B, NFATC3, LGALS9, HLA-B, ENG, EWSR1, TLR10, FCER2, IL2RG, TNFRSF1A, CD74, SERPINB2, IFI27, SYK, ATRX, BRD2, CAPN2, MAPKAPK2, NFKBIZ, DTX3L, HLA-G, COL6A3, TGFB3, CEBPB, IRF1, IRF8, HSPA6, ICAM2, IFNAR2, SERPINH1, CD40, LAMP1, SAMSN1, LGALS3, TLR4, SFN, TNFSF8, LCP1, COL1A2, GBP1, TRAF1, CD46, LYN, CACNG1, LFNG, KRT18, HLA-C, PPP3R2, TNFSF13, PTPN5, HLA-DPA1, CCR5, CD24, WIF1, HLA-DOA, ITCH, CCL5, CD83, SFRP2, TCF3, ITGB2, EIF2AK2, CD68, FGF8, HLA-A, TNFRSF14, SERINC3, FUBP1, TGFB1, FUT5, IFNGR2, REN, APOL6, CACNA2D1, IRF9, AXIN2, ITGAX, LY6E, CTAG1B, PPP2R3A, IL10RA, BTK, CD37, MCL1, TNFRSF10B, MUC4, TAP1, SOX2, CD164, WNT2, PTPRR, CYBB, SLAMF7, GLS, TBL1XR1, FCGR1A, TNFSF10, FAM124B, PSMB9, POU2F2, HSP90B1, UBA7, PARP9, IFNAR1, RNF43, FLNA, HLA-DOB, NR4A1, CEACAM3, CXCR1, HIF1A, PSMB8, RAG1, MAP3K1, ADGRE5, BDNF, KLRG1, IL4R, PTCRA, CD53, TNFRSF13C, SSX1, LRP1, CSF1R, MDM4, DSP, IFI16, ARID1B, CD81, NFKB2, JUN, TGFBR2, ARNT2, PECAM1, LILRB4, NKG7, VCAM1, MS4A1, CNOT2, CCND2, NCOR1, CTSH, STAT6, NDUFB7, TYMP, RAC3, ILF3, HLA-DMB, GRB2, CD19, WIPF1, MAF, RASGRF2, ICAM1, MPO, IKBKB, TAP2

Column: CTM2-12-e1074-s008.xlsx-Table_S12-Unnamed_2
Caption: tumour areas of TLS‐mature tumours than in TLS‐immature and TLS‐negative tumours (Figure 6A; Table **S12**)  Table S12 information  Click here for additional data file
Genes (778): TLR3, CXCR4, POU2AF1, CACNA2D3, SOS2, SERINC5, UBA7, CASP7, CMTM4, MAGEB2, PGR, HDAC10, STAT1, HLA-DQA2, MMP9, PRMT8, IGF1R, GNA11, TAP2, MS4A1, CD4, BCL6, IL23R, S100A9, DLL1, SERINC2, AURKA, CYBB, TPI1, STAT3, SERPING1, BATF, INPP5D, IRS1, HSP90B1, MSR1, CTCFL, TFE3, MMP7, CD19, TNFRSF13C, MAF, GIMAP6, KLRD1, HCK, SFN, COL27A1, CDKN2B, THBD, WNT11, GOT2, HLA-DRA, PTCRA, HLA-C, SMAD5, PLA2G4E, RICTOR, PPP2R1A, FOXC1, NDUFA13, IL25, FH, FAM124B, GPX4, NDUFB1, NDUFA1, IL7, DST, IL18, SH2B2, IL11, ID2, RFC3, PGPEP1, BLNK, MST1R, IFITM1, MICB, SNCA, TAF3, IL7R, PIK3CA, IL15RA, BCL2, FPR3, TDO2, FAP, PYCR3, IL13RA2, FGF19, ADM, PIK3CB, CASP1, CCL5, F2RL1, S100A8, VCAN, IL1RAP, VEGFB, MBNL3, LTBR, AKT2, BCL2L1, PRKACB, SERPINA1, LTF, FOXL2, IL10RA, IFI6, PHF6, DIPK2B, TRIM21, RGMB, PKM, TWIST1, NOTCH1, KLRF1, BRAF, IL32, OLR1, CXCL1, IFNAR1, CDKN1C, GTF2H3, CTSH, APOE, RRAD, IRF7, HRAS, CLU, IL3RA, PLA2G6, FEZ1, SOX2, ID1, PIAS4, API5, FGF3, MAPK9, DEPTOR, EIF2AK2, ITGA2, ETS1, LY6E, PLA2G4A, OAT, PRKAR2A, IRF3, DUSP8, IL20RA, TNFRSF11B, TP53, ITGA1, LEFTY2, FZD3, CD47, IL19, PPP2R2B, CXCR1, RAD50, MCL1, CXCL11, SOCS3, NID2, RRAS2, ATP5F1D, ATG12, NKG7, TLR1, RB1, B2M, JAG2, SLC39A6, ITGA3, NDUFS7, AXL, SPRY1, PNOC, NDUFB10, GPX1, TREM2, COL5A1, CMTM6, THBS1, FUT4, COL11A1, MS4A6A, PSMB8, FLT3, S100A12, DUSP10, RAD51C, C1R, STAT4, KRT19, BAMBI, NLRP3, CD79A, DAXX, NLRC5, CD99, TAPBP, PALMD, SHC1, GNG4, IFITM2, BAD, MAP3K5, ITGAE, FGF2, RSAD2, ADA, IL1R1, TNR, EP300, TMEFF2, BCAT1, CD81, ACSF3, RIPK3, PYCR1, MPO, LILRB4, ISG15, DUSP6, RPS6KA6, CD68, CAPN2, RAD52, FAS, SYT17, ELOB, NDUFA3, MFGE8, GADD45A, ASNS, WNT2B, RPL7A, CD84, ETV7, CXCL6, CD59, MYB, TNFRSF12A, MAPK8IP2, TP73, TNC, CCL15, IGF1, PITX2, LIG4, OAS3, FGF13, CD276, NDUFA12, EZH2, H2AX, PRR5, TNFRSF1A, ISG20, NOX1, SLC2A1, CREB5, CCL1, FANCF, CXCL10, MAPK11, ITGB2, EHHADH, H3-5, COL3A1, RNLS, GBP2, LAMP1, HDAC4, ITPK1, NTRK1, SERINC3, MMP1, CTAG1B, FUBP1, EYA1, NDUFS8, MAP3K13, TAL1, CD63, AKR1C4, C1QB, TANK, FLNC, ARG2, HMGN5, KMT2C, TLR2, ICOSLG, TLR10, WNT5A, PIK3CD, COL4A6, P4HA2, NEFL, CBLC, HLA-F, NR3C1, DKK1, EFNA5, RPTOR, IL4R, HLA-DOA, NAALAD2, DDB2, IFI16, SERPINB2, PSMD7, CD48, TNFSF13, COL6A3, SOD2, KRT17, MCAM, TMEM45B, E2F1, BMP7, ITGA9, A2M, CD40, NFATC4, FCGR1A, CASP9, RHOB, KITLG, SIGLEC1, SFXN1, CD44, APOC2, NDUFB4, MERTK, SNAI2, TLX1, NR4A3, HDAC6, IL34, C3, MMP11, ELK1, CDKN1A, RPS27A, SLC25A1, NOTCH2, LRP6, LOXL2, ROR2, C1S, MSH2, BMP4, AMH, BIRC3, ZIC2, TLR6, C1QA, PLAU, PKP3, DUSP2, ATP5ME, MAD2L2, CLEC5A, PHGDH, SRD5A2, COX6A1, CD83, NFKBIA, BIRC7, PDPN, FN1, MNAT1, CD6, BAX, ITGAV, NRP1, POLD1, HLA-A, CEACAM3, EPCAM, ACTA2, FGF7, COL5A2, IL5RA, MAGEA4, LIF, MYBL2, TBXAS1, TGFB3, LAMA3, NCOR2, COL1A1, IFIT2, PLA2G10, HOXA9, EWSR1, HLA-B, TMPRSS2, CSF1R, CACNA1C, IRF8, GNG12, FZD1, TNF, HLA-G, P2RY13, CXCL14, FOXA1, JAK1, TGFBR1, COL17A1, NDUFA6, STING1, HLA-DMB, SPRED1, NFAM1, COL11A2, FOLH1, CXCL13, GZMH, VTCN1, SFRP1, MAP3K20, FGF11, SOCS1, ROBO4, NT5E, BAP1, FGFR1, ATRX, PVR, ZNF205, PML, FOSL1, PTGS2, LY9, NCF4, FCER1G, HLA-DRB4, HSPA2, RPL23, DAB2, SIRPB2, PSMB9, TGFB1, VEGFC, IL15, KDM5C, LFNG, LDHB, GBP4, USP9Y, KDM6A, IFNL2, TLR8, FSTL3, ENG, POLR1G, CX3CL1, SYCP1, TNFRSF13B, IRF9, PPP3CA, L1CAM, SPN, TICAM1, GBP1, NUF2, PROM1, TGFB2, FUT8, CCNB3, MXI1, TET2, WEE1, WNT3A, MAPK12, GLI1, C2, MCM7, SIX1, CES3, CD2, XPA, ITCH, PSMB7, TGFBR2, BAGE, S100B, AKT1, STAT2, FLNB, MFNG, NODAL, FADD, PYCR2, CD3G, NCOR1, DDIT3, IKBKE, KRAS, LAMB3, JAK2, COX6B1, EIF4EBP1, SBNO2, CLEC14A, FGFR2, CCL26, PIK3R1, TXN2, PDGFA, NANOG, RASA4, HLA-DRB5, ITGB8, BLVRA, TNFSF13B, SGK1, PC, DSP, IL12A, CDK4, RIMKLB, NSD1, SLAMF7, NTF3, SMC1A, TIRAP, CDKN2C, CD53, MTOR, NFATC1, APP, NSD3, CTSL, PYCARD, MRC1, ITGA5, PSAT1, CPA3, SFRP2, CXCL9, SMARCA4, CD55, MMP3, SLC7A5, SIGIRR, TLR5, HLA-DMA, PCK1, COL1A2, TLR9, E2F4, CACNG4, PIK3R3, TOLLIP, CD9, PBX1, PVRIG, HLA-DPA1, CXCR6, LAIR2, SPRY4, HLA-DQA1, BRD2, GLS, PTTG1, XRCC4, RFC4, ETS2, HSPA1A, NGFR, SPOP, TICAM2, ATOX1, KLRK1, ENDOG, PDGFB, HLA-E, THBS4, FGF1, CD37, CCL20, MAP2K2, EGF, ITGAX, UQCRQ, AKAP1, LGALS3, LILRB1, NECTIN2, FUT5, ASXL1, FEN1, SLC1A5, SERPINB5, TCF7L1, MICA, IL21R, OAS2, IRF1, ITGAL, HAMP, NFKBIE, AURKB, PDGFRB, SPANXB1, CACNA2D1, ENO1, LEP, RAD51, SAMSN1, DEFB1, ATF1, CSF3R, IFIT3, HEY1, COL4A5, UBE2C, HDAC1, MS4A2, IL6ST, WNT7A, U2AF1, SAMD9, IL1R2, GNAQ, NKX2-1, FST, NFIL3, LAMC2, IL2RB, CALML3, LTBP1, PCK2, RIGI, FLT1, CD274, CCNB1, NFE2L2, SERINC1, THY1, LY86, ICAM2, RANBP2, SERPINH1, LAT, TRAF6, PTPRC, MAP2K4, SLC16A2, IFI35, GAS1, TPR, VSIR, IRF2, POLR2H, XCR1, MET, CD69, CEBPB, PSPH, TFDP1, PPP2R3A, TMEM163, RNF43, MCM5, F13A1, ANP32B, CD14, CT45A1, CCR5, CCND3, CCND1, AREG, MLANA, LEF1, CALML5, PTCD2, BRD3, TYMP, ITGB1, CDK6, CCL18, SRSF2, NRAS, PRKCD, KMT2D, CDC20, IGF2R, NDUFA2, ITGB6, RIPK1, CASP10, GIMAP4, PDK1, IL26, IDH2, SIGLEC8, FGF9, IGFBP3, IL24, MAP3K14, TBK1, IFIH1, PLOD2, IL1RN, IRAK1, PEBP1, TLR4, NPM2, PIN1, TAP1, AXIN2, KLF4, HIF1A, TCF7, CIC, ANXA1, ITGA6, GOT1, COX4I1, LAMA5, TPTE, CACNA1D, CDH3, ASL, FBXW7, CTSS, CD5, ERCC2, CLEC4A, CSF2RB, KRT10, APOL6, INHBA, SSX1, MAPK14, WNT3, PGF, FLNA, PDGFC, PRKDC, ITGB4, FZD7, KRT14, FCGRT, LILRB2, TRAF2, ACVR1B, BMP2, PTPN11, PDCD1, KRT18, HLA-DQB1, PRDX5, LYZ, HNF1A, ELMO1, FGF4, HSPB1, ACTR3B, CXCL8, JUN, SLC16A1, NOS2, CDKN1B, CDC14A, GATA2, TLR7, ROPN1, TPM1, COX5B, NPM1

Column: CTM2-12-e1074-s006.xlsx-Table_S10-Table_S10_Genes_for_immune_signatures
Caption: of mature TLSs were characterised by an increased B memory signature (Figure 4C; Table **S10**)  Table S10 information  Click here for additional data file
Genes (8): ETS1, HLA-DQA1, CD22, CYBB, HLA-DOB, FCRL2, PNOC, TXNIP

Column: CTM2-12-e1074-s006.xlsx-Table_S10-Unnamed_1
Caption: of mature TLSs were characterised by an increased B memory signature (Figure 4C; Table **S10**)  Table S10 information  Click here for additional data file
Genes (6): STAT5B, AICDA, TLR9, FCER1A, MYC, CCNA2

Column: CTM2-12-e1074-s006.xlsx-Table_S10-Unnamed_2
Caption: of mature TLSs were characterised by an increased B memory signature (Figure 4C; Table **S10**)  Table S10 information  Click here for additional data file
Genes (8): PAX5, CD37, TNFRSF17, CD180, GIMAP4, CD2, CD38, CD27

Column: CTM2-12-e1074-s006.xlsx-Table_S10-Unnamed_3
Caption: of mature TLSs were characterised by an increased B memory signature (Figure 4C; Table **S10**)  Table S10 information  Click here for additional data file
Genes (16): KLRB1, FCGR3A, KLRF1, GNLY, CTSW, GZMB, GZMH, CCND3, GZMA, KLRG1, NKG7, CX3CR1, IFNG, CD300A, KLRD1, PRF1

Column: CTM2-12-e1074-s006.xlsx-Table_S10-Unnamed_4
Caption: of mature TLSs were characterised by an increased B memory signature (Figure 4C; Table **S10**)  Table S10 information  Click here for additional data file
Genes (54): STAT1, ENTPD1, FASLG, CTLA4, TAP1, TIGIT, CD27, IRF9, GBP2, HSPB1, CD8B, ETV1, TNFRSF9, CCND2, DUSP4, PSMB9, EWSR1, STAT3, PTPN11, HLA-DQB1, HLA-DPA1, ITK, IDH2, CXCR6, VCAM1, NFATC1, FYN, TOX, TNFRSF1B, CD2, PDCD1, NCOR2, CCL3, CSF1, ARNT, TPI1, LDHA, CD8A, CD7, CD200, LAG3, IFI16, ITGAE, PRF1, HAVCR2, ALDOA, ROCK1, SPRY2, DUSP2, HSPA1A, CXCL13, HLA-DMA, IL2RG, TBL1XR1

Column: CTM2-12-e1074-s006.xlsx-Table_S10-Unnamed_6
Caption: of mature TLSs were characterised by an increased B memory signature (Figure 4C; Table **S10**)  Table S10 information  Click here for additional data file
Genes (21): TGFB1, ITGAE, CD3E, IL12A, LRRC32, STAT5B, NT5E, SELL, CD4, CTLA4, FOXP3, IL2RA, LAG3, CD3D, CD5, TNFRSF4, TNFRSF18, IL10, ENTPD1, CD3G, EBI3

Column: CTM2-12-e1074-s006.xlsx-Table_S10-Unnamed_7
Caption: of mature TLSs were characterised by an increased B memory signature (Figure 4C; Table **S10**)  Table S10 information  Click here for additional data file
Genes (30): CD6, IL7R, ITGAM, ITGAX, TBX21, IFNG, ITGB2, EBI3, CD48, SPN, PTPRC, ITGB4, ICAM1, LTB, CD68, IL12A, TLR6, ITGB7, CD53, IRF1, CD96, CCR5, ITGA4, HAVCR2, ICAM3, TRAT1, TNFRSF1A, TNFRSF9, LTA, CD7

Column: CTM2-12-e1074-s006.xlsx-Table_S10-Unnamed_8
Caption: of mature TLSs were characterised by an increased B memory signature (Figure 4C; Table **S10**)  Table S10 information  Click here for additional data file
Genes (8): IL5, CCR2, PLA2G4A, GATA3, LAMP3, DUSP6, SMAD2, IL4

Column: CTM2-12-e1074-s006.xlsx-Table_S10-Unnamed_9
Caption: of mature TLSs were characterised by an increased B memory signature (Figure 4C; Table **S10**)  Table S10 information  Click here for additional data file
Genes (6): IL22, IL17B, IL17A, LTK, IL23A, IL17F

Column: CTM2-12-e1074-s006.xlsx-Table_S10-Unnamed_10
Caption: of mature TLSs were characterised by an increased B memory signature (Figure 4C; Table **S10**)  Table S10 information  Click here for additional data file
Genes (9): FGF2, CXCR5, CXCL13, CD83, CD84, CCR7, PDCD1, BCL6, CD200

Column: CTM2-12-e1074-s006.xlsx-Table_S10-Unnamed_11
Caption: of mature TLSs were characterised by an increased B memory signature (Figure 4C; Table **S10**)  Table S10 information  Click here for additional data file
Genes (12): IDO1, IL32, CCR7, DUSP4, BIRC3, DUSP5, ID2, GPX4, CCL19, CD83, LAMP3, IL7R

Column: CTM2-12-e1074-s003.xlsx-Table_S4-Table_S4_Normalized_gene_expression
Caption: cell zones in TLSs and 27 for tumour areas, were obtained (Figure S3; Table **S4**)  Table S4 information  Click here for additional data file
Genes (1805): H3C2, IL23R, CACNA1H, LOXL2, LEFTY2, PSMB2, PDGFD, KRT10, CACNA2D2, CLEC4C, PDGFRB, WNT3A, LYZ, HDAC4, CDKN1C, SERPINA1, BRAF, MR1, MED12, COL4A5, SF3A1, STK11, NCR1, CCR1, PIK3CD, NFKB1, NRAS, HSPA6, RFC4, HLA-DRB4, TIGIT, MAP2K6, ELANE, BTK, LEFTY1, FZD8, IL20RA, IRF4, CASP10, TREM1, NOX1, CDC14A, SERPINB5, BLK, FLNC, MAPK3, PTCRA, MMP7, RPL7A, ESR1, API5, IL2RA, B2M, MAP3K5, IFNA1, IL36R, GRB7, MAGEC2, TOX, ASPA, IFNA10, MAGEC1, FUT5, PLD1, TAB1, DLL1, P4HA1, SERINC3, ABCF1, PGR, ID4, SLC39A6, LAMP2, CACNG4, MYD88, BAGE, CXCL5, RYBP, CCL19, PLA2G4A, CHEK1, SYT17, COX6B1, IDH2, SOX2, IL16, ABHD14A-ACY1, ITGA1, CD1B, CYP19A1, NUMBL, HRAS, CXCL13, RAB7A, LEPR, SIN3A, ADAM12, PRKAA2, TMPRSS2, MLH1, BRD3, MAGEA3, UQCRQ, FLT3, PDCD1, HSPA2, TNFRSF14, PRKACA, ELMO1, CXCL6, GADD45G, FZD7, RXRG, MSRB2, MMRN2, MCL1, C8G, PRDX5, MEF2C, CXCL9, TNFSF12, ACTA2, CD79B, DTX3, RIPK1, NDUFA1, SH2D1B, WRN, PPP3R1, ITGB4, APOB, GRIN2A, AIRE, ICAM5, NGFR, AKR1C4, IL3RA, TPI1, JAG2, FBP1, PAX3, KRT17, FGF10, PNMA1, TCF3, NOD1, HLA-G, IL22RA2, CTSS, SPOP, NODAL, TBXAS1, ALDOA, RPL23, ATG10, CASP8, S100A12, IL2RG, ITGAX, SERPINH1, PLA2G4E, RICTOR, FOXA2, ADORA2A, NFAM1, STAT4, TNFRSF11A, LAMA1, TNFRSF10A, CYFIP2, CASP12, TRAF3, ARID1B, IRS1, CD7, H3-5, CCL1, CACNA1G, JAK3, CSF1, PTGS2, PEBP1, MLPH, ITGA4, KDR, STAT1, POU2AF1, RORA, MIA, PFKFB3, CD1D, HDAC5, HACD2, PLOD2, HSP90B1, UQCR10, TLR1, GADD45A, DUOX1, MEFV, CHIT1, CD24, GRIN2B, FZD9, NSD2, RUNX1T1, MKI67, ZBTB20, SLC16A2, RAC3, FZD6, ADH4, MDM2, IL34, MAP3K8, NSD1, DUSP6, PRKCE, MMP3, NKX2-1, IFNAR1, ETV7, CACNB3, CTSW, BLVRA, LFNG, MCM2, MET, TNFRSF1B, PIK3R2, ANGPT1, GNG12, P2RY13, NFATC4, IL12RB1, CXCR6, KLRD1, NFATC1, IL11RA, CTSG, LTBP1, TNFAIP6, CMTM6, IFNA8, ADGRE5, PTEN, PSEN1, ACSF3, NOD2, SOCS3, IL4, ITGB2, GDF15, KDM5C, FEN1, ZIC2, SNCA, NR3C1, TNFSF10, VCAN, FGF22, U2AF1, GSK3B, FANCA, TGFB3, NFIL3, KIR3DL3, SRR, NKD1, HLA-A, WNT10A, FCER1A, IRF8, BMP6, CDK6, AKT2, APOL6, TLR9, STAT3, SPACA3, NFKBIZ, LIG4, ABCB1, PITX2, ASPNAT, SHC4, TNR, EZH2, GZMM, PRL, CREB3L3, KLRC4-KLRK1, OTC, IFIT3, CXCL1, SH2B2, PRG2, PPP2R2B, CST2, CSF2, IL17RB, MPL, ACVR1B, IL1A, MS4A4A, L1CAM, SELP, MAGEA12, TAF3, WNT10B, SP1, PALMD, PROM1, ICOS, PPL, C5, FGF6, TGFBR2, CCNB1, ANP32B, CNTFR, ILF3, TMEM163, BAX, SMARCB1, TSPAN7, CTCFL, ICAM1, OPN3, NGF, TICAM2, TBC1D10B, FANCB, CD34, NUP107, LRRC32, MAPK12, NDUFA6, ZAP70, PTPRR, GATA3, CD1E, CD209, RBL2, IGFBP3, CD200, RELA, MAP3K7, NECTIN1, PPP3R2, MBL2, PARP12, HLA-DRA, IL12B, TERT, UQCR11, TSC1, UBC, BAMBI, TNC, RGMB, S100A7, ETS2, CXCL12, IL19, MS4A2, H3-3A, COL4A4, APOA4, IFNA2, SOS2, FAS, HELLS, IFT70A, IRF1, KRT7, MAPK10, JUNB, LAMC3, MPPED1, PKM, BBC3, FOXL2, IL17A, TAPBP, ADH1A, MLANA, NDUFB10, A2M, TAP1, CEP55, COL4A3, SMAP1, SERINC1, SFRP2, TREM2, FLT1, ALCAM, IL2, CBL, ATF1, FGF21, CTSL, MARCO, LAIR1, C2, POLR2A, MAF, NFKB2, DKK4, NF1, ST6GAL1, ITGA6, GNAQ, HLA-DOB, SOS1, IFNB1, IL3, NOG, IL25, NDUFS7, IL33R, IL10, POLR2J, MYC, TFE3, GPX4, GMIP, SIGLEC5, CD44, FSTL3, THBD, WT1, ITGA8, PRF1, CD207, PRKAR2A, ITGAL, PTGER4, UBE2C, DOCK9, NDUFA13, DEFB1, C8A, FANCE, PDK1, GABPA, OTOA, CTSH, REPS1, CFB, PAK3, AXL, TNFRSF12A, TTPA, LILRB2, PDGFC, PLCB1, ACTB, KAT2B, WNT5B, CEACAM8, FUT7, DIPK2B, BBS1, BRD2, FCN1, ALKBH2, RASGRF2, CDK2, ICAM4, CDC25B, BIRC7, FPR3, MIF, CD274, MMP9, TUBB, TLR6, SMAD2, FGF2, GOT1, PYCARD, LAMA5, BCL10, LCN2, CYBB, SPINK1, BMI1, NECTIN2, PSMD7, CX3CL1, PRKACG, SPRED1, PVR, PLAT, FOXC1, PCK1, NKG7, CAMK2B, TLR5, FCAR, ALDOC, HPGD, PRKCB, ARNT2, ROBO4, FGF11, MTF2, ATP5F1D, NKX3-1, MAP3K14, HLA-DRB3, TLR7, MUC4, OAZ1, C6, COL11A1, FGF16, ROPN1, FGF5, PRC1, PRKAR1B, CEACAM3, FZD10, KRAS, TLR8, APC, PF4, SFN, DUSP4, ZC3H12A, GHR, MAD2L2, RIPK2, SERPINB2, CD48, GZMA, ITGB3, GNA11, CT45A1, AXIN1, NCF4, S100A9, NF2, CD58, DST, FASLG, CCNE1, GZMB, ADM, CFI, SOX9, CBLC, PKP3, WNT3, AKAP1, SPIB, PBRM1, HPRT1, S100A8, APOC3, CCL16, ASXL1, MPO, CDH5, PCK2, IL5, GNG4, SOST, TLX1, CLEC5A, CXXC4, LILRB1, CCL4, FZD5, CD99, CD70, MNX1, PLA2G4F, GBP4, IL2RB, MRE11, COL27A1, CES3, IFNGR1, HNF1A, ADGRE1, CACNA2D1, PPBP, ENDOG, SAA1, LAMB3, TNFAIP3, GUSB, GPT, CCL2, HDC, CTLA4, DLL3, CDC25C, STING1, IL21R, IL20RB, EFNA1, MUTYH, CD63, CUL1, IL1R1, MST1R, TAPBPL, STAT6, IDH1, ERO1A, IL12A, CIC, MAPK8IP1, IFITM1, PRKCD, GAS1, CLEC7A, CCR6, LRP6, MRM2, FCGR3A, CD8B, FANCC, CLCF1, PBX3, ALKBH3, ERCC6, ICAM3, IFI35, SPN, STMN1, IL17RA, PCNA, GAGE1, CDC14B, KRT6A, CARD11, PLCE1, H3C10, SELENOK, MDM4, MAP4K2, ITGA7, ITPK1, WIF1, PARP9, CCL22, LTA, ARID1A, CD96, ERCC2, PTCD2, SERINC2, KIR2DL1, TYK2, CHAD, IL1B, TNFSF13, SPRY2, RPS27A, DSP, MRPL19, WNT5A, SIGLEC1, RSAD2, RELN, E2F3, CD300A, FOS, PRKDC, PARP4, LILRA4, PTGDR2, ECSIT, FOSL1, AURKB, HDAC3, ICOSLG, HLA-DMA, CD80, MAP2K4, TNFSF11, CACNB2, NFKBIA, NOS2, CD19, ITGAE, IL18R1, CCNE2, PTTG1, PECAM1, EBI3, C3AR1, APOA1, MUC1, SMC1A, SSX1, MCAT, LILRA3, TIE1, FOXA1, HCK, DACH2, MASP1, DTX4, ESR2, CD164, PYCR1, PMS2, CCR5, CDC25A, LY96, HES1, ACTR3B, BRCA2, NRDE2, AKT3, ERCC3, PVRIG, PRM1, IL1RAP, KDM6A, CD81, EDN1, PYCR2, CD3E, ZNF205, CD53, RRAD, CXCL11, POLB, TARP, GATA1, TGFB1, SPP1, MCM5, CEBPA, IFNAR2, NOTCH3, NR4A1, BLM, ENG, RPA3, FGF13, DNMT3A, TXN2, SOX17, MIB1, ANGPTL4, PTCH1, JUN, UBB, CCL3, CXADR, TDO2, CLEC4A, ASPG, LAMB4, DUSP2, HIF1A, AR, RBP4, CDH1, CDC7, MAP3K20, NLRP3, CCL13, FLT3LG, COL17A1, OASL, APOC2, KMT2C, EHHADH, EWSR1, ATG7, COXFA4L2, TNFRSF10B, YTHDF2, IFNL1, PLAUR, NFATC3, MAPK8IP2, MAML2, SMC3, LGALS3, PRKCG, MGMT, USP9Y, MCAM, RHOA, ITK, HK2, BTLA, IRAK1, TP53, ZBTB32, CASP9, SAMSN1, ITGA3, CD2, CALML3, CR2, LILRB4, IFNL2, TRAF1, CD3G, MSH2, AMER1, TXK, BIRC3, BCL2L1, COL6A6, IKBKG, HLA-DMB, WNT16, BCAT1, UBA7, HLA-DQA1, EFNA2, ID1, SAMD9, NFKBIE, IGF2R, CCL25, SHC1, BRD7, IL22RA1, OAS3, IER3, NPM1, CCL23, RELB, HHEX, NDUFA7, CCL27, SELPLG, ANXA1, MFGE8, ETS1, PLA2G5, ENO1, HLA-DPA1, NDUFA2, GNAS, PPP2CB, CD247, MYCN, CDKN1B, RAD52, CEACAM1, IKBKE, FEZ1, XRCC4, TNKS, TECR, DUSP1, FZD1, ERG, SOD2, RASGRP2, SF3B1, CCL20, APH1B, RRAS2, LCK, SFRP1, CNOT2, PTPN5, DKK1, ITGA5, ARMH3, CASP7, TBP, PYCR3, EIF2AK2, BMP2, ATG16L1, NDUFS8, RIGI, SETBP1, RAD51C, TGFB2, TNN, CXCL8, PRKACB, PIK3R3, IFNGR2, ICAM2, LCOR, BAG1, FST, TNFRSF4, AURKA, EPOR, PIK3CA, HLA-DPB1, COL5A2, TANK, VEGFC, RAF1, WIPF1, XCL1, MAP3K12, HMGA1, CFD, MFNG, THBS1, DDIT3, MICA, HLA-E, APOA2, INPP5D, SLC1A5, CCND2, GZMH, TET2, PRLR, LCP1, DUSP5, MAPKAPK2, SGK2, TNFRSF8, RANBP2, MRC1, MAPK11, STAT5B, CD276, PLAU, GNGT1, SIGIRR, BLNK, CD79A, BMP5, SLAMF6, IL6R, SLAMF1, CD68, TSHR, KRT1, SMO, FGF1, TGFBR1, IRAK4, TNFRSF10C, SMAD3, BRIP1, TPSAB1, CHUK, GOT2, THBS4, PSPH, H2AX, WNT11, NDUFA11, IL7R, VTCN1, TNFSF13B, LAMP1, TWF1, CMTM4, EGR1, FH, WNT2B, CXCL3, LEP, COL5A1, TTR, ARG1, MS4A6A, IL13, TOP2A, MTOR, APP, ITGA2, ATP2A2, APLNR, PDZK1IP1, IL10RA, CACNG6, TAL1, SUV39H2, DDB2, ZBTB16, TRAF6, RNF43, TWIST1, FGF19, CYP8B1, MAVS, MASP2, CCL18, ACVR2A, STC1, TMEM45B, GTF3C1, RB1, PPP2R2C, CMKLR1, GIMAP4, KRT14, PDPN, HMGB1, FGF12, FGF20, MX1, KIT, LY6E, CREBBP, C9, SPINK5, ITGAV, PRKCA, FGF18, PLA2G4C, PLA2G1B, CD84, SKP2, KMT2D, FANCL, CREB3L1, APOM, C1QA, DEFB134, FZD4, ARG2, SIRT4, CD37, RPS6KB1, PTPN11, MSR1, OLFML2B, CD4, MAPK1, LTF, PPARGC1A, IL26, BAD, PPARG, IL33, PSEN2, IRGM, COLEC12, FAP, PMAIP1, FOXP3, C7, TRAT1, PLA1A, CXCL16, PMCH, TPO, CXCR3, DDIT4, DTX3L, GPSM3, DSC3, IRF5, ISG20, BAIAP3, CD22, FANCG, CDC6, FOXM1, HMGN5, NDUFB7, IL13RA2, SIRPB2, TACSTD2, BRD4, CD36, SLC16A1, NT5E, NDUFB8, HLA-DQB1, RUNX3, IRF3, PRAME, CLEC6A, CTAG1A, MEN1, HDAC2, JAML, IFIT2, TLR3, IL1RN, GLI1, TLR4, FGF17, CCL14, FGFR3, LAG3, NOTCH1, TCL1B, IDO1, TXNIP, PDCD1LG2, PGPEP1, DEPTOR, EP300, NFATC2, LAMC2, TOLLIP, IHH, IL11, IL22, CACNA2D4, IL1RAPL2, EGFR, HHIP, SPO11, TLR10, IL15, NDC1, NOS1, CXCL10, OAT, PTPRC, WNT4, ASL, PSMB8, SLAMF7, PBK, LTK, NTRK1, FGFR1, MLLT3, ZEB1, FAM124B, KLRB1, GPR160, TSLP, ATG12, NFE2L2, MAP2K1, HOXA10, FN1, PLA2G3, PNOC, TNFRSF18, SMARCA4, CR1, OLR1, HK1, NDUFB11, IFIH1, ATP11C, LILRB3, PLCG2, C4A, GPI, SELL, TLK2, CALML5, DUSP8, ETV4, COL4A6, CACNA1D, TMEFF2, RASA4, CXCR1, CENPF, SLC2A1, SDHA, CD40, LTBR, SIRPA, VHL, SOCS2, GNG7, ABL1, XPA, IFI6, SEMG1, TNFRSF9, CTNNB1, PIM1, CACNA1C, MYB, FANCF, TFRC, NPM2, FPR1, RPS6KA6, ATG5, ALK, TNFRSF25, CCR7, CCNB3, LRP1, HSPB1, AKT1, SYCP1, C1QBP, CCR9, FAAP24, CCL15, FGFR2, XCR1, IL12RB2, LTB, IFI16, ID2, INHBB, SNAI1, AMBP, SGK1, EPM2AIP1, FCGRT, NOS3, ROR2, CXCL2, CMA1, NCOR1, TNFRSF10D, PIAS4, ARNT, CLU, CASP1, SRSF2, KRT19, FOLH1, IRF7, COL24A1, CHEK2, CCNO, CDKN2D, CD160, RNLS, CXCR5, CREB5, EGR2, SIX1, PGF, FOXJ1, NDC80, CXXC5, LBP, NAT1, COX6A1, FZD3, CCL28, SPANXB1, RAC1, CALML6, CSF3, BCL2, TBK1, TFDP1, FLNA, INHBA, IL27, SKP1, FGF3, PDGFRA, TNFRSF1A, HDAC1, HDAC6, BIRC5, EGF, KRT18, POLR1G, CCL17, STAG2, KIF2C, PLA2G2A, BNIP3, EXO1, CCR4, PC, RPS6KA5, RIMKLB, ITGB6, KLRG1, CACNB4, IL18, RIPK3, TBX21, PAX8, CCNA1, TPM1, SREBF1, CSF2RB, CD27, CDKN2B, GRB2, COL3A1, ME2, FCER2, EFNA5, GPC4, ELK1, LDHA, IFITM2, MYCT1, VEGFB, SFXN1, C3, IFIT1, HSD17B8, IRAK2, COL11A2, COX4I1, RASGRF1, TRAF7, CD3D, CDH3, ROCK1, GIMAP6, ITGB8, OAS1, HOXA9, SMAD9, CCR3, GZMK, CCL8, CEBPE, ASCL1, IL18RAP, PPARGC1B, APOE, RORC, LIF, MAPK8, LAIR2, TNFRSF17, KLRF1, NCOR2, IFI27, TCF7L1, ANLN, RHOB, FCRL2, BCL6B, MCM4, COMP, BCL6, CCR2, AFDN, CPSF7, TBL1XR1, JUP, C8B, IGF1, GLS, EIF2B4, ENTPD1, TNFSF8, LYN, ITCH, ATRX, C5AR1, CD47, NOTCH2, POU2F2, RBX1, HLA-F, COX5B, PSMB7, TMEM140, CYP4A11, TNF, SOX10, VCAM1, CDKN2C, RASAL1, DMBT1, C1S, GLUL, PFKM, NEFL, F13A1, RPS6, CREB1, CCND3, LGR5, GLI3, ANGPT2, MERTK, POLR2H, CD28, NASP, POLR2D, TICAM1, LRP2, RPLP0, ETV1, POLR1B, PLA2G6, CSF1R, ULBP2, BID, SNAI2, CLEC14A, MXI1, NLRC5, SRP54, MNAT1, PAK5, REN, KRT5, IL32, TWIST2, ACVR1C, DLL4, CLEC4E, CRLF2, AICDA, SRD5A2, CEBPB, IKBKB, PPP2R1A, SIGLEC8, CD1A, TYMP, HMGA2, PDGFB, PPP3CA, FUBP1, CCL24, GLUD1, DUSP10, SH2D1A, RFC3, BATF, ATOX1, MECOM, SHC2, PSMB9, ARID2, SPRY4, OSM, CCL21, NTRK2, KYAT1, NSD3, ANKRD28, AMH, UBE2T, GNLY, POLD1, IL9, GRIA3, MAPK9, MAP3K13, HLA-DQA2, PMEL, BRCA1, WNT6, IRF9, IL17F, CDH2, CSF3R, C4BPA, MLF1, FGF7, CRP, PAX5, CDK1, PLK1, FGF14, SBNO2, PHF6, TNFSF4, SOD1, MAGEA1, ORC6, PRR5, PIK3CG, FGF23, PRKX, TPTE, WNT7B, JAK1, IRAK3, CD46, GADL1, MDC1, GTF2H3, STK11IP, DNAJC14, HAVCR2, SYK, FCGR1A, PRDM1, PBX1, NCAM1, SPRY1, CCL11, TRAF2, TIRAP, FPR2, TNFSF14, ERBB2, CD180, LAT, PRUNE1, STAT2, MBNL3, EPHA2, WEE1, MAPK14, ITGAM, LRP5, FBXW7, IL21, BAP1, F12, CARD9, POLE2, FGF9, FYN, CX3CR1, CRABP2, AXIN2, PSMC4, LIFR, PRKAR2B, ATM, KLF4, TYMS, MSH6, DTX1, JAM3, LY9, JADE1, BCOR, SLC25A1, RPTOR, PDGFA, IGF1R, KEAP1, PIK3R5, MAGEB2, CXCL14, HLA-B, PGM2, CD9, ZEB2, EPCAM, MYBL2, BMP7, TTK, ELOB, TP73, KITLG, ADH6, MAP3K1, CD59, NRP1, CD40LG, RAD21, JAK2, HSD11B1, PML, HSPA1A, PIN1, GPX1, COL6A3, CCL26, MELK, PASD1, NDUFA12, ASNS, NAALAD2, ATR, JAG1, CDH11, PIK3R1, CDK4, ISG15, CGAS, MAGEA4, COL1A1, CCL5, PPP3CC, C1R, PLA2G10, TRIM21, HDAC10, LILRA5, SMAD4, CAMP, RAG1, FUT8, FGF8, GRIN1, IL4R, ITGA2B, IL23A, NUPR1, IL13RA1, THY1, CD1C, SLC11A1, BST1, RIMKLA, CAPN2, CACNA1E, IL1R2, FLNB, TFEB, NTHL1, CCRL2, ITGB7, FZD2, FGF4, NR4A3, CDKN2A, HLA-C, SERPING1, SETD2, ITGA9, SOX11, PPP2R3A, FCGR2A, MCM7, CD6, POU5F1, KBTBD8, IBSP, NUF2, MS4A1, SMC1B, RAD51, EYA1, NBN, SERINC5, TNFSF9, SMAD5, MBNL1, CEACAM6, CD8A, EFNA3, CD5, PLCB4, EIF4EBP1, NTF3, CTAGE1, CD244, HES5, PSMB5, FCER1G, NANOG, VSIR, EPO, THEM4, PPP3CB, CDKN1A, IL17B, IL24, FGFR4, LILRA1, IL6, CD33, E2F4, CCL7, IL6ST, EOMES, SHC3, PKMYT1, MMP11, IL7, HLA-DOA, G6PD, WNT2, DPP4, COL1A2, RUNX1, NDUFB1, RRM2, WDR76, CD69, S100B, CXCR4, CD83, CASP3, E2F1, HEY1, TPR, MME, IL15RA, PTTG2, CCNA2, RIN1, H3C8, LAMP3, RASGRP1, ATP5ME, FUT4, CD38, PIK3CB, MICB, CD14, RAC2, MTF1, BCL2A1, HLA-DRB1, GBP1, GDF6, P4HA2, ACOT12, DDX43, OAS2, NDUFB4, SSX4, IFNG, BMP4, LRRN3, SMPD3, CXCR2, DGLUCY, CACNG1, NEIL1, RAD50, TNFRSF13B, POLD4, TCL1A, CYLD, TNFSF18, SPA17, TNFSF15, CACNA2D3, CD163, ATF2, CD74, NDUFA3, IL5RA, GBP2, TMUB2, PSAT1, TNFRSF13C, TLR2, BDNF, CPA3, SELE, HERC6, BST2, LDHB, HAMP, LY86, DAB2, E2F5, BNIP3L, IRF2, TIAM1, NID2, ATF3, TPM4, AREG, PSMB10, PUM1, CKLF, LEF1, HOXA11, AQP9, BATF3, CDC20, HLA-DRB5, MMP1, HGF, DKK2, FADD, C1QB, PHGDH, SOCS1, EIF5AL1, RET, IGLL1, FOXO4, GADD45B, UTY, PURA, REL, TAP2, LGALS9, GATA2, PRMT8, CCND1, CD86, FLG, WNT7A, SLC7A5, CREB3L4, KLRC1, CD55, VEGFA, COL2A1, TCF7, BMPR1B, CFP, DNMT1, ADA, SFRP4, HDAC11, MAPT, DAXX, TNFRSF11B, LAMA3, ITGB1, F2RL1, BMP8A
